Paper: PMC4634921
Source: Rummagene, which extracts columns of genes from supplementary tables. Genes are given as human symbols even where the study used another organism, and not in the table's order.

Column: pgen.1005568.s002.docx-0-Th1_genes
Caption: they are fixed for different alleles. Genes used for these analyses are listed in **S1 Table**  Genes used in Fst analyses.(DOCX)  Click here for additional data file
Genes (14): IFNG, IFNGR1, IFNGR2, IL12A, IL12B, IL12RB1, IL12RB2, IL2, IL2RA, IL2RB, LTA, TNF, TNFRSF1A, TNFRSF1B

Column: pgen.1005568.s002.docx-0-Th2_genes
Caption: they are fixed for different alleles. Genes used for these analyses are listed in **S1 Table**  Genes used in Fst analyses.(DOCX)  Click here for additional data file
Genes (16): IL10, IL10RA, IL13, IL13RA1, IL13RA2, IL17RB, IL25, IL3, IL33, IL33R, IL4, IL4R, IL5, IL5RA, IL9, IL9R

Column: pgen.1005568.s002.docx-0-TGF_genes
Caption: they are fixed for different alleles. Genes used for these analyses are listed in **S1 Table**  Genes used in Fst analyses.(DOCX)  Click here for additional data file
Genes (6): TGFB1, TGFB2, TGFB3, TGFBR1, TGFBR2, TGFBR3
